Gene lists read by software from the paper's tables and supplementary files (Rummagene). Names were converted to human gene symbols, whatever the organism studied; row order is not kept.

Genes (11): ABCB5, ALDH1A1, BMI1, CD44, EGFR, MME, NANOG, POU5F1, PROM1, SHH, SOX2
Column: froh-02-685236.nxml--Name_ofmarker
Caption: fundamental role in mediating cisplatin resistance by regulating DNA damage repair in HNSCC [114] (**Table 1**)  CSC markers in HNCs. Different markers for the identification and characterization of CSCs in HNCs, including HNSCC, ACC, MEC, and oral melanoma are listedCD44CD133CD10ABCB5ALDH1BMI1SOX2OCT4NANOGSHHNOTCHEGFRWNT

Paper: PMC8757826
